Paper: PMC11904528
Gene lists read by software from the paper's tables and supplementary files (Rummagene). Names were converted to human gene symbols, whatever the organism studied; row order is not kept.

Column: mmc1.pdf-0-Antigen; mmc2.pdf-10-Antigen
Genes (12): CCR7 CD33 CD4 CD69 CD8A CXCR3 EGFR HAVCR2 ICOS LAG3 TIGIT TNFRSF9
